Paper: PMC6321489
Gene lists read by software from the paper's tables and supplementary files (Rummagene). Names were converted to human gene symbols, whatever the organism studied; row order is not kept.

Column: ijms-19-03812.nxml--Protein
Caption: Additionally, AMPK is able to influence autophagic activity in a transcriptional fashion (**Table 2**)  Transcriptional regulation of autophagy through AMPK phosphorylation. H, human; M, mouse; R, ratCHOPFOXO3HSF1Nrf2p53p73
Genes (6): BECN1 PAQR3 PIK3C3 RACK1 TSC2 ULK1
